Paper: PMC6742485
Gene lists read by software from the paper's tables and supplementary files (Rummagene). Names were converted to human gene symbols, whatever the organism studied; row order is not kept.

Column: pone.0215184.s001.docx-0-Gene
Caption: The database of human testis-specific genes employed here (**S1 Table**)  Database of human testis-specific genes.(DOCX)  Click here for additional data file
Genes (205): ACRV1, ACTL7A, ACTL7B, ACTL9, ACTRT2, ADAD1, ADAM2, ADAM29, ADAM30, ADCY10, AKAP4, AMHR2, APOBEC4, ATP1A4, AXDND1, BNC1, BOD1L2, BOLL, BRDT, C16orf82, C1orf94, C2orf78, C4orf17, C5orf47, CABS1, CABYR, CALR3, CATSPERE, CATSPERT, CBY2, CCDC110, CCDC116, CCDC185, CCDC27, CCDC38, CCDC42, CCDC62, CCDC63, CCDC7, CCDC83, CCER1, CCIN, CETN1, CFAP206, CFAP53, CPA5, CRISP2, CYLC1, DAW1, DAZL, DCAF4L1, DCAF4L2, DDX4, DMRT1, DMRTB1, DMRTC2, DNAH9, DNAJC5B, DPEP3, DRC5, EPHA10, EPPIN, ESR2, EXD1, FAM186B, FAM187B, FAM217A, FAM47B, FAM47C, FBXO24, FBXW10, FBXW10B, FKBP6, FLACC1, FSCB, FSIP2, GALNTL5, GARIN2, GARIN3, GARIN4, GGN, GK2, GOLGA8F, GOLGA8G, GOLGA8S, GSG1, H1-7, HDGFL1, HEATR4, HEATR9, HIPK4, HORMAD1, HORMAD2, IHO1, KCNU1, KIF2B, KLF17, KRT72, LDHAL6B, LDHC, LRRC71, LRRC74A, MAGEB3, MAGEB4, MAGEC2, MARCHF10, MCMDC2, MDH1B, MEIOC, MORC1, MROH2B, MROH5, MYCBPAP, NBPF4, NLRP11, NLRP4, NME8, NUP210L, NUTM1, NXF2B, ODAD1, OR2H1, OR4N4, OTOA, OXCT2, PAPOLB, PASD1, PDHA2, PGK2, PIWIL1, PLCZ1, PMFBP1, PPP3R2, PRDM9, PRM1, PRM2, PRND, PRR30, PRSS54, RBM46, RBMXL3, RFX4, RGSL1, RIMBP3, RNF17, ROPN1B, RPGRIP1, RSPH6A, SEPTIN12, SEPTIN14, SEPTIN4, SH2D6, SHCBP1L, SIGLECL1, SLC25A31, SLC36A3, SLC6A16, SLC9C2, SLCO6A1, SMCP, SPAG6, SPAM1, SPATA16, SPATA22, SPATA31C1, SPATA31C2, SPATA31E1, SPATA31F1, SPATA31G1, SPATC1, SPATS1, SYCP1, TCP11, TDRD1, TDRD5, TEKT3, TEKT5, TENT5D, TERB1, TEX14, TEX15, TKTL2, TLCD3B, TMCO5A, TMPRSS12, TPD52L3, TPTE, TRIM42, TRIML1, TSACC, TSBP1, TSGA10IP, TSPYL6, TSSK1B, TTC29, TTLL10, TTLL2, TTLL9, TUBA3C, TUBA3E, TXNDC2, UBQLN3, USP44, WDR87, ZPBP2

Column: pone.0215184.s002.docx-0-Gene
Caption: dissimilarity rate = 2; http://alggen.lsi.upc.es/cgi-bin/promo_v3/promo/promoinit.cgi?dirDB=TF_8.3. TFBS or combinations of contiguous TFBS were included in **S2 Table**  Human database testis-specific genes with a promoter and a transcription factor binding site near the transcription start site.(DOCX)  Click here for additional data file
Genes (52): ADAD1, AMHR2, AXDND1, BNC1, BOLL, BRDT, C1orf94, CATSPERT, CCDC185, CCDC62, CCDC63, CCDC7, CFAP206, CRISP2, DAW1, DAZL, DDX4, DMRTC2, EPHA10, ESR2, FBXO24, FKBP6, IHO1, LRRC71, MCMDC2, MEIOC, MROH5, ODAD1, PAPOLB, RGSL1, RIMBP3, RSPH6A, SHCBP1L, SLC25A31, SLC36A3, SLCO6A1, SPAG6, SPATA22, SPATC1, SYCP1, TDRD1, TENT5D, TEX14, TEX15, TMPRSS12, TPTE, TSACC, TSPYL6, TTC29, TTLL10, USP44, ZPBP2
